Paper: PMC3287960
Gene lists read by software from the paper's tables and supplementary files (Rummagene). Names were converted to human gene symbols, whatever the organism studied; row order is not kept.

Column: 1471-2350-13-5.nxml--Gene
Caption: In order to study TB association in a large independent cohort, **2**  Association results of nine significant SNPs from the combined meta-analysis of all three stagesJAG1DYNLREBF1TMEFF2CCL17HAUS6PENKTXNDC4
Genes (7): TMEFF2, JAG1, CCL17, PENK, ERP44, HAUS6, EBF1

Column: 1471-2350-13-5-S2.XLS-Supp_Table_1-Unnamed_2
Caption: Among the top SNP associations detected in the first two stages involving Indonesian subjects, **2**  Additional file 2Supplementary Table S1: Association results and genotype counts of 251 SNPs (P < 0.05) from the stage 1 and 2 Indonesian study that were carried forward to stage 3 Russian study Supplementary Table S2: Association results and genotype counts of nine significant SNPs from the combined meta-analysis results of all three stages  Click here for file
Genes (151): MMP2, OR13D1, SP5, CD36, HS3ST1, CREB1, CBLN4, LRP2, SLK, STARD13, TRHDE, OR6C76, RGS13, MAP2K4, TIMP3, FMN2, MAGI2, CNTN4, HS2ST1, RALGAPA2, ZMAT4, ASIC2, ELMO1, FLRT2, INVS, NOS1AP, CNBD1, DMRT2, MTIF3, DYNLRB2, SLC4A10, LAMA1, GLIS1, FBXO15, TMEFF2, ADAMTS17, NRP2, PTPRM, PM20D2, TUSC1, KATNAL1, LAX1, NAV2, ZBTB41, FRMPD1, MEF2C, ASCL1, KCNIP4, CPEB1, NXPH1, ABCD3, PTPRG, CCDC80, EPB41L2, CHRM2, DSG1, BOD1L1, JAG1, JHY, SRGAP3, FAM241A, SPATA13, IFIT1, MAF, HSD17B4, GRAMD2B, NSMCE3, SMARCA2, CCL17, SUPT3H, FNDC1, CELF4, ALDH1B1, TCERG1L, C1QTNF7, LINGO2, DEFB132, AJAP1, PRELID2, MAGI1, NUAK1, STK31, GGTLC1, TMEM132B, FOXL1, CPA6, GRP, CRB1, CDH13, KCNT2, NCF2, PENK, MANBA, TOMM7, CLNK, SNX16, RIMS1, ADAMDEC1, IGSF11, ERG, PLXNA2, CAAP1, RUNX2, EHD3, ZNF536, CDH2, C12orf42, TG, PDZRN3, DNAJC6, NPAS3, HRH4, IRX6, CLCA4, ADRA1A, PCDH9, RPRML, USP54, SYK, SRSF12, CRIM1, ITGA6, LURAP1, MANEA, DLG1, RGL1, NFKB1, RANBP3L, DYRK2, IL1RAP, TXNDC16, EBF1, TECRL, H2BC13, UEVLD, MICAL2, MLLT3, CEMIP, ADAMTS9, ST8SIA5, GUCY1A2, GARNL3, NRG1, ANAPC10, ERP44, MACROD2, S1PR3, PLIN2, KIF6, GRIK2, CDH19

Column: 1471-2350-13-5-S2.XLS-Supp_Table_2-Unnamed_2
Genes (8): ERP44, DYNLRB2, PENK, EBF1, JAG1, TMEFF2, CCL17, HAUS6
